Paper: PMC13509678
Gene lists read by software from the paper's tables and supplementary files (Rummagene). Names were converted to human gene symbols, whatever the organism studied; row order is not kept.

Column: v1.xml-Table_3-f; v1.xml-Table_4-f
Genes (10): F8, F9, F12, F5, ATP5PF, F11, F7, F3, F2, F10

Column: v1.xml-Table_5-f
Genes (5): F2, F9, ATP5PF, F5, F7
